Gene lists read by software from the paper's tables and supplementary files (Rummagene). Names were converted to human gene symbols, whatever the organism studied; row order is not kept.

Genes (10): ATM, BCL2, ESR1, FGFR1, IRS1, KMT2D, MDM4, NOTCH2, PRLR, TP53
Column: biomedicines-13-00560.nxml-Table_1-miRNA_mimic_siRNA

Paper: PMC11940384
